Paper: PMC12209259
Gene lists read by software from the paper's tables and supplementary files (Rummagene). Names were converted to human gene symbols, whatever the organism studied; row order is not kept.

Column: fphar-16-1582374.nxml-TABLE_1-MCC; fphar-16-1582374.nxml-TABLE_1-EPC
Genes (10): ALB, CASP3, EGFR, ESR1, FN1, HSP90AA1, IGF1, PTEN, SRC, STAT3

Column: fphar-16-1582374.nxml-TABLE_1-MNC; fphar-16-1582374.nxml-TABLE_1-Degree; fphar-16-1582374.nxml-TABLE_1-Closeness; fphar-16-1582374.nxml-TABLE_1-Radiality; fphar-16-1582374.nxml-TABLE_1-Stress
Genes (10): ALB, CASP3, EGFR, ESR1, HSP90AA1, IGF1, PPARG, PTEN, SRC, STAT3

Column: fphar-16-1582374.nxml-TABLE_1-BottelNeck
Genes (10): ALB, AR, CASP3, CDK2, ESR1, EZH2, HSP90AA1, IGF1, PDGFRA, STAT3
